Paper: PMC8488295
Source: Rummagene, which extracts columns of genes from supplementary tables. Genes are given as human symbols even where the study used another organism, and not in the table's order.

Column: DataSheet_1.docx-0-Gene
Caption: expression normalized to glyceraldehyde 3-phosphate dehydrogenase (GAPDH). Primer and probe sequences are listed in **Supplementary Table 1**  Click here for additional data file
Genes (11): VEGFA ATF3 CX3CL1 HIVEP2 IFNGR1 TNFAIP3 GAPDH CCN2 MYB BCLAF1 STX7
